Paper: PMC6885284
Source: Rummagene, which extracts columns of genes from supplementary tables. Genes are given as human symbols even where the study used another organism, and not in the table's order.

Column: DM2019-8759642.nxml--Gene
Caption: qRT-PCR validation based on a combination of previous studies and the circRNA-miRNA prediction network (**Table 2**)  The eight circRNAs were selected to perform further PCR validationATP7AHECTD4NDUFA10SARNPSETD2STILTMCC2ZFAND4
Genes (8): ATP7A, HECTD4, NDUFA10, SARNP, SETD2, STIL, TMCC2, ZFAND4
